Paper: PMC9553210 (part 2 of 6)
Source: Rummagene, which extracts columns of genes from supplementary tables. Genes are given as human symbols even where the study used another organism, and not in the table's order.

Column: elife-76781-supp2.xlsx-cluster_D19_1-Unnamed_0
Genes (656): GNAQ, GNA11, ANK2, STK39, SORT1, CLGN, RASD1, MYL3, MEF2A, JMJD1C, KCNIP4, ATP5MC3, TRIM55, TBX5, DMPK, MYO18B, ZNF827, ATP5MG, SLC25A4, PSD3, KMT2C, HK1, PDLIM5, DOK6, IRF2BPL, SGPP2, BAZ2B, CORIN, TCAP, ABLIM1, ATXN1, NELL1, CXXC4, TLE5, ECI1, INPP5A, RNF207, KIF1C, TMX4, GOLIM4, FRY, MLLT6, PCDH7, DMAC1, UNC5B, UQCR11, DMD, NDUFB1, SMAD9, PTP4A3, ZFP36L1, KMT2E, ARHGAP31, ZNF385B, VAMP2, EEF1A2, ELL2, EDNRA, NUDT4, MIEF1, FEZ1, TECRL, FRMD4B, PLPP3, MTHFR, HIGD2A, BMPR2, REEP1, ASAH1, DCAF6, DGLUCY, CRIP2, KIAA0319, VEGFB, POPDC2, PRICKLE1, PIP4K2A, NDRG4, NKX2-5, KIFAP3, B2M, RYR2, THSD7A, PDK1, HSPB1, MPPED2, RGS6, DST, SOBP, MITF, NBDY, HSPB3, SLC25A37, ZNF436, LGI2, KMT2A, BAMBI, GPR37, PRR16, TMED4, NDUFA5, MAP1B, TOMM70, HDAC5, FNIP2, ADPRHL1, PDK2, CORO6, ERBB4, FRMD3, LACC1, MYZAP, DAZAP2, TIPARP, ACOT13, CRYAB, MAST4, NDUFB5, HSPB7, FEM1B, KLHL42, LHFPL2, ATP5ME, YPEL3, CYCS, ARMCX6, CD47, ATP5PD, RBM38, SEMA3C, LBH, SEMA3A, ASB8, HADHB, SPEG, PRDX2, MT-ND1, PPARGC1A, PRKG1, ADD3, RPS17, MRAS, NEXN, S1PR3, ADGRL1, NIPSNAP2, MICU2, COX6C, APP, ASAP1, RTL8C, RGS3, NDUFB9, MXRA7, PPP1R13B, GSTO1, PAM, EPHA7, SEMA5A, ASH1L, RAB9B, MYBPHL, FAM162A, TSPAN2, GABARAPL2, CPEB4, TNRC6B, NRXN1, SRPRA, RTCB, COLQ, SNU13, KLHDC8B, DKK3, SIRPA, SSPN, KCNIP2, B3GALNT1, TDRP, HACD1, PDHA1, DACT3, TPM1, RRAD, EPM2AIP1, ZC2HC1A, MRPS25, HSPB2, PMP22, POPDC1, MSRB3, NR2F2, APOBEC2, CLK1, VCAN, ITGB5, CSRP3, PTTG1IP, MAPKAPK2, CDK8, DIXDC1, NDUFB3, NDUFB10, TCAF1, KIF13A, STT3B, BEX3, RAB2A, MMP15, PPP1R14C, ATE1, SLC7A2, TNNT2, MRPL57, ALPK3, TNRC18, GPC1, ATP1B1, FIGN, MTUS2, SLIT2, MKRN1, HNRNPDL, CBX6, AKAP9, NADK2, TCEA3, GJA3, ATOSA, FER, GAB1, UQCR10, LMO7, XPO4, ATP5F1A, ZBTB20, PRKAR2A, NDUFA11, NDRG2, TNNI3, REEP3, PNKD, TXNIP, TMOD1, MYL7, UBE2B, EPS15, ALDH1A1, NNT, COX5A, SYNPO2, NDUFC1, ITGB1BP2, ETV1, CNIH1, PRKAR2B, COX6B1, WNT5A, ENO3, PPP2R3A, PCGF5, NDUFS2, SUCLG1, COL18A1, MSI2, FOXP1, SCOC, ENTREP1, TDP2, SIRT2, PLEKHA5, NFYC, UQCRC2, TIMP3, VWDE, PAG1, ETFB, LDB3, UQCRB, LRRTM3, ANKRD26, RAB3IP, GNG12, ASB2, MYH11, HCN1, BMP7, ATP1B2, PCNX1, VLDLR, SARAF, TNNI1, BMP5, GATM, ADGRL2, ABHD17A, FAAP20, FAM78A, COX7B, PRDM6, ANKRD10, SMYD1, COX8A, MT-ND3, PLCL1, FABP3, IDH2, PPIC, SELENOW, MCUR1, SLC8A1, H2BC21, AK1, ZNF83, PPM1K, FITM1, HOMER1, EGR1, IDH3A, PPP1R16A, LRRC10, CDC14B, LPGAT1, KANK1, COXFA4, CCDC141, ATP5F1B, CUX1, MDH1, SRGAP2B, TBC1D4, MGST3, NEBL, CLIC5, ATP5PF, COL4A6, TOM1L2, CAMK2A, GSTK1, ALDOA, RASSF8, ASPH, SH3RF2, RNPC3, SLC25A12, RACK1, TRIM54, PSME1, RGS4, SHD, PTK2B, ZNF91, PLCB4, EFNA1, COX20, RBM24, CMYA5, CFLAR, NDN, TMEM87A, NCAM1, SMPX, DHRS9, CDH2, ESRRG, ATP5MJ, ACTN2, QPRT, SORBS2, PROX1, MYLK3, TCEAL9, GSTM4, ZNF106, CACNA1D, ELAPOR2, PLN, LDHA, TNNC1, FAM168A, GPX7, LMO4, TRDN, SLK, CD59, CADPS2, SPTBN1, ADAM11, C7, LTBP3, C1orf105, STRN, FAM234A, ECH1, SOD2, MACF1, NDUFA8, PNISR, TESC, PTGES3L, OAZ2, EFR3A, LHFPL6, TP53INP2, PMEPA1, CFAP20, CFL2, SERINC1, ATP5F1C, GARNL3, CIRBP, CRIP1, H2BC12, SCP2, CAMK2D, DENND1B, NBEA, GPI, LDHB, ATP6V1G2, SMDT1, SERPINF1, HRC, NDUFA1, NEK7, COPS9, MYBPC3, MYH7, CAV2, PTPRD, PKP2, GOLGA8A, SHOX2, ARRDC4, MTUS1, PPP4R3B, RORA, LSAMP, BNIP3, LIMCH1, PPP1R12B, SIPA1L2, ZKSCAN1, CISD1, SLC20A2, BMP4, ALDOC, CALCOCO1, BZW2, PPP1R1A, FXYD1, CKM, MYOZ1, MTERF2, SVIL, ADCY6, TBX3, SPOCK1, KLHL41, HIF3A, TNFAIP8, HIPK3, MTFR1L, ERBIN, SYNPO2L, JAG1, NCOA1, TRMT9B, FHOD3, COX4I1, PFKM, CITED4, NRP1, DENND5B, ZDHHC2, ZNF608, FBXO9, RNF8, RASL10B, WIPF3, FBXL17, CES2, RBPMS2, ZNF704, HDAC9, KCNH2, ZFHX3, ISL1, ACTC1, PPP1R3C, CASZ1, ABHD18, SF3B6, PNRC1, MB, P3H4, ADD1, UBR3, MICAL3, MYOM1, LAMB2, ATP5PO, GAS6, PITPNB, MYL4, FZD1, WLS, COL4A5, NPTN, DSTN, MLLT3, TRIM44, CPVL, ATP1A2, OBSL1, PLEKHA6, PROS1, ACADVL, BMP2, AKAP13, RPS6KA2, SLC30A3, ECHDC2, CCDC69, PDE4DIP, PLCB1, MEF2C, RSPO3, ARL6IP5, WSB1, CASTOR2, MYOZ2, HAND2, KMT5B, GSN, MOAP1, COX7C, ARL5A, CHCHD10, PPP4R2, DPP7, SGCA, SMARCD3, MLIP, RASSF5, NFIB, NRTN, ABAT, NGRN, MGARP, SMIM19, COX5B, DKK1, POPDC3, JAK1, RNF150, PRDX1, NES, LAMA2, MYH6, DOK4, SULT1C4, RCAN2, TRPM7, CAPN3, CXCL12, ST3GAL1, MXI1, CDC42EP3, VEGFC, ZNF302, ATP5IF1, LGALS3BP, PKIA, TMEM263, VSNL1, STING1, PYGM, CACNB2, LAPTM4B, PFKP, MAP3K20, MGAT5, MPC1, MYL9, SMIM30, DES, PPFIA2, PGAM2, SREBF2, FILIP1, RNF208, PRKAG2, ABCC5, ANOS1, KIAA0232, PRKAA2, BAG3, KIDINS220, SMIM10L1, TMEM41A, ATP5F1D, NRDC, SC5D, APCDD1L, TTN, RAB21, COX6A2, HCN4, SPHKAP, ATP2A2, KLHL24, TRIB1, BTG1, RBFOX2, STAT3, NREP, DPF3, TMEM259, HAMP, SNTA1, SLIT3, ARMCX3, RBMS1, NFIC, TMEM106B, LZIC, A2M, MYH7B, TMBIM6, CTSV, MLF1, HTRA1, HACD3, FGD6, ALKBH5, ZKSCAN8, ANAPC16, ITGAV, UNC45B, TSC22D1, FBXO32, PLCL2, ADGRA3, TRH, CADPS, GOT1, FGF9, EPB41L3, PALLD, FRMPD4, BCL6, FHL2, NFIA, ROGDI, SLC22A17

Column: elife-76781-supp2.xlsx-cluster_D19_2-Unnamed_0
Genes (557): ACTC1, SMYD1, PPP1R3C, TRIM54, SPTBN1, MANBA, CLIC5, MICAL3, STARD4, HSPB7, GNAQ, UQCRC2, PGM5, MT-CYB, RCSD1, DOK4, MKRN1, GRK5, TBC1D4, LRRFIP1, LGALS3BP, FHOD3, PTPN21, COL2A1, PPP1R3B, DPF3, ANKH, BTG1, BEX3, DCAF6, ALPK3, TMEM263, FABP3, AHNAK2, SYNE2, AFF1, PLEKHA5, LRRFIP2, NRTN, KMT2C, CFAP20, GSTK1, KIDINS220, DGLUCY, AKAP13, FEM1B, TCAP, SLIT3, PARM1, SOBP, PSD3, ACTN2, PAM, SORD, VSTM2L, FGF13, PLCL2, RAB9B, MYOZ2, MLIP, TRDN, SIRPA, RTCB, SMAD9, NRDC, FXYD6, SPEG, LDB3, MDH2, LRRC10, FBLIM1, EDNRA, RBMS1, C5orf24, PDHA1, RBPMS2, PTPRK, PRKAA2, MYO18B, COL4A2, PROS1, JPH2, CORO6, SLC8A1, NOAZFP, FOXP1, TRIM63, SMPX, MMP15, MYLK3, SMIM10L1, CAV2, ITGA7, IDH3A, ZBTB20, IDH2, MYL7, POSTN, VCAM1, SMAD6, PLXNA4, RIN2, MLLT6, ATP13A3, MPPED2, CACNA1C, PPP1R13B, ASB2, COL7A1, CCDC69, MATN2, CNOT11, CAMK2D, RHOQ, PPIC, RXRG, TOM1L2, COL18A1, NCAM1, PRICKLE1, HAND2, BMP5, RBM24, SHD, EPS15, GNAO1, SRL, MYL3, ARLN, GPI, NPTN, LAMA2, NREP, CRYAB, SNTA1, NR2F2, ZNF83, GAB1, ATP2A2, CFL2, XPO4, TRH, SMARCD3, AKAP6, TMEM245, TSPAN9, WAPL, MSRB3, VEGFA, SSPN, ABAT, SYNE1, USP47, EPHA7, MYH7B, SLC20A2, EMILIN2, MYOM1, TXNIP, ABCC5, TNNI3, ATXN1, SPON1, HDAC9, PPM1K, PPARGC1A, TACC2, SMIM19, UNC45B, NAB1, HSPB1, PRNP, LAPTM4B, NKX2-5, NDRG2, BMP7, HSDL2, COX7B, AK3, FAM78A, CIRBP, PLCB4, YBX3, CACNB2, PALM2AKAP2, ZNF106, APOBEC2, MARK1, RSPO3, SPHKAP, HK1, TIMP3, ENO3, RASSF5, ADGRL2, FAM162A, JMJD1C, TBX2, NEK7, MFN2, CPNE5, PNISR, WNK1, PITPNB, FITM1, TPD52L1, TAB2, FBXO40, HSPB2, PNRC1, NEXN, USP28, EIF1B, A2M, PTPRD, STAT3, SMDT1, ADGRL1, GOT1, CNIH1, AGL, SLC30A3, TMEM163, MSI2, CADPS, ISOC1, AEBP1, ALDOA, ATP1B1, PGM1, ZDHHC21, FREM2, ADD3, PYROXD2, FBN2, LDHA, FXYD1, LPCAT4, ALPK2, TOMM70, RRAGD, RPS17, WWTR1, RRAD, KIF26B, TNK2, MEF2A, PDK2, NDUFB5, ANK2, KMT2A, POPDC1, DMD, TRIM55, ATP1B2, RABGAP1L, TBX5, HECA, KAT6B, ATP1A1, PPP1R1A, BMP2, CTNNA3, TIPARP, TNFRSF19, POPDC3, SLK, HADHB, REEP1, TSPAN2, SLC25A12, AFAP1L1, HNRNPDL, IRX4, GOLIM4, RNF115, TSC22D2, PGAM2, ATP5MC3, COX5B, DNAJC6, ADAMTS19, ADM, VEGFC, CKM, ANGPT1, SNU13, CISD1, RAPGEF2, PHF20L1, TTN, MSX2, NNT, LRRC49, PALLD, ARHGAP5, ERBIN, BZW2, NECTIN3, NGFR, SOD2, SH3PXD2A, ARHGAP31, BMPR2, SLC25A37, ZNF827, HSPB3, NEBL, HACD1, AK1, KTN1, TMOD1, MLF1, TECRL, MITF, TLE5, CAV1, DUSP5, RNF217, MRPL57, TNNT2, TANC2, CYFIP2, SLC25A4, CACNA1D, OBSL1, MXI1, XPR1, SRPRA, TNNC1, SAMD4A, GPC1, S1PR1, MB, RTL8C, SEC23A, CRIP2, LGALS3, RCAN2, KLHL41, MICU2, CPEB4, SF3B6, BAMBI, KMT2E, ID2, DVL3, ZNF436, CDH2, EPM2AIP1, KLHL24, ICA1, PDK1, MPC1, FILIP1, CFLAR, PRKAR2A, ABLIM1, MT-CO1, H2BC21, POPDC2, DES, SGCA, RETREG1, ACSL1, CASZ1, TCEA3, SH3BGR, SLC1A4, PTP4A3, PKP2, RAB3IP, HAMP, ITGB1BP2, RNF207, RBM38, UNC5B, PDGFD, REEP3, ATP5F1D, LBH, CITED4, INAFM2, MYL4, SRF, FBH1, FHL2, NDUFA5, HRC, PPP1R14C, ATP2B4, PRKAG2, QKI, DKK3, ZNF704, MYBPC3, MIEF1, UBR3, MGST3, CMYA5, TNRC18, ASPG, MYH6, DST, MTSS1, PTGES3L, SLF2, KCNQ5, SYNPO2L, TOB1, PHTF2, HADHA, MXRA7, WNK2, TMED4, RACK1, STING1, SC5D, ABRA, PKIA, COL4A5, MACF1, TCAF1, CARMIL1, CORIN, MGAT5, MTUS1, ZFP36L1, TSC22D1, PROX1, KMT5B, ZFHX3, SMAD7, RBM20, SMIM30, ADCY6, QPRT, MT-ND3, NPPA, EEF1A2, MDH1, HACD3, GOLGA8A, CAMK2B, PNKD, MTHFR, COL4A6, MAPKAPK2, SVIL, LAMA4, HIPK3, LMO7, GNG11, TPM1, GJA3, SCP2, USP2, LTBP1, CS, SIPA1L2, ASPH, RNPC3, ZNF385B, PRSS35, PYGB, ARL6IP5, IGFBP5, TBX3, FSIP2, TGM2, NIPSNAP2, DLC1, CSRP3, SARAF, PDLIM5, MYL2, ACADVL, KLHL21, BEX4, FIGN, MAN1C1, STK39, HCN4, DMAC1, CUX1, LMO4, MYOCD, HIF3A, KCNH2, GYG1, PDE4DIP, TLCD4, BAG3, ADPRHL1, GPRIN3, ERBB4, FAM241A, PFKP, SYNGR2, LMOD2, MYH7, BNIP3, WEE1, SREBF2, BAG1, MT-ND2, B2M, SH3KBP1, GAS6, INPP5A, COX20, VWDE, MRAS, PPP2R3A, SDHA, LEFTY2, MOAP1, PLCXD3, DGKH, CRIP1, TXLNB, LIMS2, ARHGAP26, XIRP1, MT-ND1, TMEM67, VCAN, TESC, SAMTOR, PPP1R12B, PLN, VEGFB, PMEPA1, TNNI1, MAP3K20, FER, CKMT2, ENTREP1, ADAM11, RYR2, NFIC, CBX6, SORBS2, MYL9, CBX4, ATP1A2, MBNL1, MTUS2, NELFE, NAV1, CAPN3, MTURN, COX6A2, TCEAL9, CHCHD10, OBSCN, FBXO32

Column: elife-76781-supp2.xlsx-cluster_D19_3-Unnamed_0
Genes (848): RRBP1, SGK1, HDLBP, MLXIP, OXR1, KCNA5, GABRA1, MAGED2, SEL1L, MEST, KIRREL1, PALS1, MGP, FBN1, PIGS, RPL29, GYG1, FREM2, ZNF703, ANXA2, STIM2, HBEGF, SPOPL, SKP2, SMIM10L1, GIPC1, PKHD1L1, RACK1, EDN1, BDH2, DNAJC6, RPL6, ARL4D, NRARP, GYG2, ZMAT3, AMOTL2, ICE1, KRT8, PLCE1, FSTL3, GRM2, REXO2, CPNE2, SACS, PEG10, FAAP20, RDH10, SNCAIP, DAP, NYNRIN, COL2A1, SEPTIN10, RUNX1T1, FHL1, SSC4D, ZNF503, PLEC, RPL8, TUSC3, COL6A3, CUX1, SAR1A, P3H4, HSPA5, GNA11, RPL9, GCN1, SH3GL3, PAPPA, SBSPON, TJP1, BEX2, DNAJA1, ADCYAP1, IFITM3, TMEM37, SGIP1, SURF6, RBM26, NOTCH2, LRP10, ERO1A, LIMS2, SSPN, TTC17, LUM, MICAL2, ARSJ, MARVELD1, RPAIN, TNFRSF19, CYB5R2, ZNF641, EMSY, NFIB, RPL24, NBDY, PTPRD, LAMA5, PTGS1, MARCHF1, KMT2D, AKAP13, GALNT18, RBCK1, EIF3D, SLC4A2, ADGRL1, SOX4, GPRC5C, SRPRA, GNG12, YIPF5, PAPSS2, COL18A1, CYGB, OPTN, GJA1, ITGA1, UNC5B, TCF12, KLHL42, NECAB1, ANOS1, NFIA, NAXD, SPIN4, LRP2, ARMCX3, PCDH17, S100A10, FEM1B, CGNL1, GPX8, BCL11A, SIRT2, SCYL2, RPL7A, CARNS1, LATS2, ARNT2, LAMC1, LITAF, PPP1R9A, B4GALNT4, JPH4, HIBCH, PDLIM2, LAMB2, DCPH1, WSB1, SPARC, ASXL3, MYCN, FYB2, FGF9, TCEAL9, RTL6, RPS15A, ZNF185, ARHGAP23, CAPN2, RPL35A, PHTF2, RPS3A, SEPTIN7, SYNPO, BASP1, LIMS1, ANKRD50, RELA, GLS, SLITRK4, AAMDC, SKI, B2M, CERS6, CFAP36, AKT3, RPL32, NSMF, PTOV1, SMIM20, RESF1, CAVIN1, FSTL1, LTBP4, TANC1, CYSTM1, DICER1, ZNF83, ADAM33, THSD4, FAT4, ULK2, AK6, HHIP, FAM110C, COL14A1, MN1, PLOD2, SLC39A13, TTC3, CSPP1, RTCB, TMED3, MICU2, APMAP, PCMTD2, PEA15, CD200, SSBP3, AXL, RFTN1, NIFK, CFAP251, KMT2A, PLA2G12A, RHPN2, DZIP1, SLK, GCA, CRIM1, MMP2, SDC2, USP47, NCCRP1, PRRC1, ADAMTS15, MEGF6, FZD8, LAMC2, PARVA, TMEM176A, PHLDA3, POMGNT2, SMTNL2, TMED4, DCAF8, LGALS8, RAB11FIP1, RARA, PNKD, PRDX6, SPIN1, FRMD4B, BEX3, UBQLN2, TBC1D9, TSPAN3, CEBPD, ZYX, RCN1, PTGDS, HES4, SC5D, ERBIN, ST6GALNAC3, MAP3K1, ARAP2, MRPL57, SAT1, CNRIP1, OBSL1, ARPC2, TUSC1, TCAF1, STT3B, GDF6, GABRB2, PXDC1, AKAP9, PLS3, RAB31, ASPHD1, SF3B6, LIX1L, ARID5B, ZKSCAN1, RPS4X, PLXDC2, MYDGF, LGALS3BP, ASAP2, KAZN, CCND2, CREB3L1, SOX6, PIK3R1, NELFCD, IQGAP1, PLXNB2, MBNL2, AASDHPPT, PLEKHA1, PPP4R2, MFAP4, KMT5B, CNOT9, GNAQ, MYO1D, NCOA4, IGFBP3, ID4, IGFBP2, LTBP3, NAXE, EPS8, FYTTD1, COX20, NEK7, CCN4, PHLDB1, CERCAM, GSDME, BCAR1, PARG, TPD52L1, COBLL1, NELFA, PSAP, EFNA5, EIF3M, LOXL1, DSC3, SHB, STMN3, COL21A1, GAL3ST3, OLFML3, MYH10, TRPS1, CACNA1H, HCFC1R1, LGALS3, TLL1, EIF3F, COL4A1, RAC1, LYST, PCNX1, PPFIBP1, DDX5, KRT18, MIMS2, TINAGL1, DSTYK, NEO1, SOS2, KANK4, PCNX4, SND1, NDN, SPATS2L, ITGA11, SMOC2, COL27A1, NOTCH3, PCDH9, ABHD17A, ITGA3, ANKRD11, TNRC18, SEC63, MYLIP, TNC, MATN2, LRRC1, CLDND1, IGF1R, KMT2E, DMAC1, GOLGB1, RAB32, SOWAHC, ADNP, SORBS3, FLRT2, DAB2, KIDINS220, MLLT1, ADAM12, TRIL, PPP3CB, CADM4, ACTG1, FER, PLXNA2, ZFP36L1, SEMA3C, PHC2, MYL12B, ARID4B, SLF2, PROS1, NCK2, CDKN1C, PLA2G5, DDR1, DVL3, RGS3, TRNP1, SYT4, CD151, SULF2, HEY2, B3GNT5, SPTLC2, LIN7A, PARD6B, EHD2, KCTD20, ROCK2, UTP4, NELL1, CAMK2N1, CIRBP, ST6GAL2, ADGRA2, PIK3R2, AFF4, SEMA6A, ANXA4, PLEKHA2, USP13, MYRF, IFITM2, LRATD2, COL26A1, MCRIP1, PLAC9, GADD45B, TCTN1, CTDSP2, RPS8, ADGRA3, OGFRL1, RPL27, RBFOX2, RIN2, NICOL1, RPL7, SARAF, TRO, KCNMA1, CD47, TNFSF14, ZNF426, TRIM44, ADGRG6, PRAF2, TMEM170B, ALDH1A1, SLN, EFNB2, SLIT3, TMEM132A, CTSH, C1QL1, MYO1C, ISYNA1, PPL, TMEM151A, NPDC1, NECTIN2, COPS9, UBR4, RPL19, AGRN, CDK14, CDV3, RHOBTB1, COL4A6, ADGRL2, HACD3, RPL36, PODXL, ST3GAL1, NSG1, RALGDS, SMARCA1, COL4A2, DNAJC1, CYB5R3, DNM1, EIF3H, BMPR2, MAGED1, GOLGA8B, APBB2, WAPL, LEPROT, SFRP2, NR2F2, SELENBP1, CELF2, CLMN, KMT2C, UACA, CTSL, SLC2A1, RPL26, TAX1BP1, CDK6, ITLN1, DDX17, ARPC5, CNTNAP4, TDRP, LSM8, PLP2, SHTN1, TMF1, AREL1, NHSL1, RPL34, PRKAR2A, FN1, C1orf122, STOX2, DLG2, MAX, CASP6, NUAK1, AQP1, PDGFD, FAM131B, ALDH1A2, RPL17, XBP1, KYAT3, PLPP3, ANTXR1, HNRNPDL, OSER1, TMEM123, ALKAL2, MDFIC, LEPR, MAPK8, NELFE, HERPUD2, NKTR, GPM6A, FAT3, MAP3K2, IL6ST, KDELR2, PXK, SPTAN1, CSRP2, HSBP1L1, RBMS1, MFAP2, LSAMP, PHLDB2, RSF1, SEMA3A, NCOR2, C14orf132, JOSD1, OSBPL1A, OLFML1, RHOU, TM4SF1, RPL3, NRDC, TUBA1A, GNB4, PATJ, TNS3, HCN4, FXYD7, MTCL1, SMARCD3, ZFHX3, TNNT1, CBX6, NPR3, RPL10A, FILIP1L, CCDC80, GAS6, FAT1, COL16A1, DAAM1, GALNT10, VASN, ST6GALNAC5, DAZAP2, PPP3CA, CYBRD1, HNMT, CLEC11A, TIA1, PPP4R3B, ID2, PRSS35, SIM1, HOPX, PTPRF, CREB5, UBE2E2, PAK4, COL1A2, TMBIM1, WT1, LEPROTL1, LIMA1, AEBP1, JADE1, RPL37A, TMEM98, ANO5, RAB15, SCG5, IGFBP5, QPRT, NISCH, INF2, RAI14, FRAS1, CEMIP, OLFML2A, ZNF106, CDH11, SREK1, FBXL5, RPL23, CXXC5, RPS29, UGCG, C3orf70, NXPH2, LRRN3, CAMSAP2, SULF1, PRELID3B, PRDM6, SSR2, SIRPA, SFRP5, SLC7A7, DRC11, THAP12, IL11RA, CTSV, SPECC1, RGL1, MGARP, ASH2L, DSEL, VPS26B, TPT1, ERBB4, AHCY, RPL13, TNNI1, LRRC32, CDH3, FAM110B, ZNF117, LDOC1, NPNT, TMED5, JUP, BNC1, BCHE, KLF6, KCTD3, CCNL2, ETS2, CALD1, OSBPL9, BST1, RPL18, NTN1, CASTOR2, RBM3, HEBP1, ANKRD10, EFEMP2, SMDT1, SLC71A1, MTDH, ANXA3, STAT6, SPAG9, CLIP3, PIAS1, RPL36A, PLEKHG3, COL3A1, NIPSNAP2, ELMO1, LMO4, MOB1A, DPP7, MARCKS, RSRP1, CKAP4, PDCD4, TMEM176B, COL5A2, PCLO, TXNDC17, ANAPC5, SLITRK2, CCDC3, IRF2BP2, DMKN, MAP1LC3A, GNAI1, COL9A3, COL4A5, PRRC2B, C1orf198, SORBS2, CCDC186, RCSD1, DIPK2A, GUCY1A2, SNU13, UNC5C, MSI2, RPL31, FNBP1L, KIF21A, EFNA1, EEF1A1, CAB39L, COL6A2, PLAT, TXNIP, FAM234B, HNRNPLL, ELOVL1, EPM2AIP1, LAMA3, NHERF1, CAVIN2, FBLN2, TMEM263, YBX3, SRPX, LRRN2, CHD3, TBL1XR1, SCNN1G, RPL5, GRIK1, NT5C3B, SH2D3C, LHFPL6, ARHGAP21, SMPD3, ACKR3, TMED10, NCBP2AS2, ZBTB7A, PPP4R3A, PACS1, EIF2AK4, APLP1, ATP7B, TNS1, LOX, PALM, RPS7, EIF4A2, EFNB1, TCF7L2, CDC42EP1, TMEM108, RPL37, MPST, COL1A1, PCDH20, ZKSCAN8, PON2, CDON, WNT2B, PNRC1, RPL36A-HNRNPH2, EML4, ARHGEF12, CPXM1, ZNF154, FCGRT, TGFBR1, ZBED11, ARL6IP5, STK26, CLDN15, PDPN, EPHB2, INTS6L, SEZ6L2, JAK1, AGPAT3, DNAJC15, DCAF10, RBMS3, LPCAT2, TBX18, CCNYL1, RPL10, NRBP2, CNIH1, RIPOR2, RPL39, CXCR2, TOMM70, RPS17, EIF3E, MED28, ZNF827, CSDC2, BMP1, FNDC3B, CACNA2D1, TERF2IP, NPY1R, CFAP97, PXDN, ADAMTS5, CXADR, GALNT9, PTN, CUL1, ANK3, CPNE7, DCN, IGFBP4, CCDC50, ATP10D, SEC31A, EZR, SERPINE3, RARRES2, CHST1, ADAM10, ST7, BCAM, MXRA8, MAF, TTC14

Column: elife-76781-supp5.xlsx-cluster0-Unnamed_0
Caption: cluster 2 (transitional cells). Consistent with the expression analysis (Figure 6D and E and **Supplementary file 5**)  Differentially expressed genes in clusters identified on day 19 comparing sinoatrial node-like cardiomyocyte (SANCM), SANCMTGFB2, and ACM.Related to Figure 7
Genes (261): C1orf105, FXYD1, MAP3K20, RBM24, REEP1, NR2F2, NRTN, ATP5MC3, FAM78A, TMOD1, GFPT2, VWDE, TXNIP, MYO18B, RBM38, NPPA, TIPARP, TNNT2, SPHKAP, CYCS, GPX3, MADD, ATP5F1B, WNK2, ADD3, UNC45B, BMP2, RAB3IP, SMPX, CS, NEXN, KLHDC3, TSPAN18, CFC1, MT-ND3, MYBPC3, HCN4, FHL2, LDHA, DES, ATP1B2, MT-ND5, ELAPOR2, GOT1, NEBL, MDH2, SPEG, ABAT, CPNE5, MT-ND4, SH3PXD2A, CENPV, SUCLG1, MLIP, ADM, ADCY5, CACNA1D, SHD, TNNI1, CITED4, SCD, CPE, ATP5F1A, NREP, DUSP5, RRAD, GOLIM4, KCNIP2, PPARGC1A, MTFR1L, MT-ATP8, CISD1, PPP1R1A, VDAC2, HIPK3, MYL7, SEMA4B, MYH7B, PLN, SLC25A4, PGM1, ARHGAP26, TAB2, RASSF8, MYH6, BNIP3, CACNA1C, MYL9, ITGB1BP2, SLC25A37, ETFB, SMYD1, PGM5, ENTREP1, WNT2, PDLIM5, HSDL1, FOXP1, HIF3A, FBXO32, NR2F1, PPP1R14C, ID2, PGAM2, SNTA1, PKM, DENND5B, ATP1A2, LHFPL2, TCEA3, KCNH2, RXRG, ALDOC, TRIM55, GPI, MT-CO3, FABP3, ARHGAP31, PRKAG2, HADHB, ATP5F1C, TECRL, FXYD6, VEGFB, QKI, ASB2, PDK1, TRDN, ALDOA, RBPMS2, TESC, MT-ND4L, XIRP1, MYOZ2, COL2A1, CADPS, ACTN2, NCAM1, SYNE2, SLC8A1, CARMIL1, SMAD9, FBXO40, SH3KBP1, RACK1, MYL4, RNF207, ASPH, MYOCD, FAM162A, SGCA, PRNP, MSX2, TSPAN2, ENO1, ADPRHL1, NKX2-5, LAMA2, MYOM1, PDE4DIP, APOBEC2, SLCO3A1, PLEKHA5, HSPB2, IDH3A, CLIC5, HAMP, CRIP2, TNNC1, POPDC1, EPHB3, CAPN3, NRXN1, MT-ND2, CKM, MB, MDH1, AHNAK2, IDI1, MAN1C1, FSD2, PFKP, AK1, LRRC10, DOK4, MT-CO2, PRDX1, ATP1A1, MMP15, WNK1, CCNB1IP1, AGL, PPP1R12B, TSPAN9, TTN, YAP1, PRDX2, DIXDC1, NDUFS7, BZW2, RASSF5, GSE1, PTP4A3, PFKM, COX5A, MT-CYB, HMBOX1, ENO3, MT-ND1, MT-ATP6, ADAM11, GNG11, OTOGL, COX7B, SEMA6D, HSPB7, ATP2A2, EFNB3, CMYA5, RHOQ, ATP5F1D, ACTC1, TRH, EEF1A2, TBX5, CHCHD10, POPDC3, RABGAP1L, MT-CO1, ATP13A3, RCAN2, EDNRA, CRIP1, NFYB, CCDC141, ALPK2, CBX4, HRC, TBX2, STRIP2, MTSS1, PDHA1, ABCC5, ANGPT1, FITM1, EPM2AIP1, PDGFRA, SYNPO2, ATP5PO, LDB3, RYR2, ADAMTS19, MYL3, CCDC69, RSPO3, ANXA6, UQCRC2, NES, TPI1, LPGAT1, FADS1

Column: elife-76781-supp5.xlsx-cluster1-Unnamed_0
Genes (453): ZNF608, VDAC3, ALDH1A1, ATP1A2, EPHA7, PPP3CA, CDS2, CTBP2, ENAH, CLSTN1, SCP2, STRN, MYL7, RPS6KA2, TMEM47, LEF1, TECRL, NGRN, TNNI1, MGARP, ASPH, ATP2A2, TNNI3, PLN, ALDH3A2, CAPN3, NEBL, PCM1, GNAO1, CSRNP3, PHACTR3, ELL2, MEF2A, CFLAR, FBXO32, TULP3, NDUFS2, SLC47A1, NPTN, NDUFB10, SHISA2, PDHA1, MYL4, RNPC3, MLF1, MEF2C, PTGES3L, CADPS2, MYOM1, ATP5MJ, KIDINS220, MYLK3, ST3GAL1, MGAT5, DIXDC1, NDUFB4, BCL6, RASSF5, ATP1B2, SSH2, ELAPOR2, BMP7, CDC14B, CNNM1, ATF7IP2, TRPM7, HK1, ANK2, PGAM1, MYH11, BAG3, RBPMS2, ATP5PO, UQCR11, ATP5F1B, CASZ1, WBP2, KIAA0319, NDUFA1, CACNB2, PNRC1, OAZ2, CSNK1E, DENND1B, AUTS2, FEZ1, MDGA2, TMBIM6, FGFR2, LIMCH1, IDH2, THSD7A, COL4A5, NCAM1, SGPP2, BEX3, COLQ, VWDE, RNF150, ENO3, TNKS2, NDUFV2, ADD1, BBX, SMYD1, FGD6, ASAH1, TRAK2, NDRG2, ADPRHL1, PRDX2, UNC45B, ETFB, AR, WNT5A, FRMD3, APOBEC2, ASB2, TSPAN2, TNNT2, RGS6, CKM, NELL1, GARNL3, TMX4, SCD, MYBPC3, GULP1, HSD17B12, TMEM41A, MAB21L3, WLS, RBM24, TRIM24, ABCC9, BCO2, PPFIA2, ANAPC16, ZNF91, B3GALT2, GPI, SPRY4, HIPK2, EIF4EBP2, LAPTM4B, UBE2E3, COX6B1, TBX3, CITED4, RBP1, MITF, KMT2A, SLIT2, LSAMP, PLCB4, TRMT9B, CACNA1D, ATP5PF, ATP5IF1, EID1, HCN4, COX17, VLDLR, ALPK3, MASP1, MLLT11, SMPX, DECR1, EDNRA, CHP1, KLHDC3, SPTBN1, TRDN, USP46, TESC, COX5B, RORA, CRIP2, HS2ST1, PTP4A2, NRXN1, COXFA4, CCDC141, ITGB5, CCDC50, TNRC6B, MYOZ1, TMEM106B, ATP5F1C, PPARGC1A, PCGF5, CAMK2G, SLC39A8, CNIH1, NLK, TRABD2B, TIPARP, ARHGAP42, PPIC, COL9A1, HCN1, ATOSA, DLAT, SSPN, NDUFA11, FH, MAPRE2, ADAM11, RTL8C, SEMA3C, MAPKAPK2, LRRTM1, ABHD13, APP, PDGFRA, LPGAT1, DOK6, NFIC, PKIA, PABPC4, PPP2R3A, CLIC4, SERPINB6, TIMP3, SELENOW, S1PR3, KIF1C, VDAC2, TDP2, ISL1, HTRA1, KTN1, FZD7, REEP3, LIX1, SHOX2, ETV1, ATP5F1A, BMP5, LMO3, RRAD, KCNIP4, GAPDH, TSPAN7, SLC25A12, GOT1, CES2, CAMK2D, GNG12, SLC7A2, OGA, NRP1, PTP4A3, H2BC21, FBXO9, ESRRG, PPP1R12B, WIPF3, PLEKHA6, CD59, LMO7, ACOT13, SPHKAP, SMC6, TBX5, MYH6, CRYZ, ALDOA, HSPB3, SYNM, RYR2, PROX1, PFKM, UQCR10, MXRA7, ACTC1, BAZ2B, SLC30A3, MAP4, SMAD2, KIFAP3, PRDX1, ITGB1BP2, XPR1, ATP5F1D, PRKG1, MPC1, ACTN2, MAP1B, PLCL2, SYNPO2L, SLC8A1, PLCB1, UGP2, KMT2E, KCNIP2, MYOZ2, ATP5MC3, MSRB3, ECHDC2, ABCC5, PLAAT1, UPRT, CPVL, CTSV, DKK1, HACD1, VEGFC, GSTO1, NEXN, ECH1, PTGER3, GSTT1, NDUFC1, HOMER1, MRPL15, EFR3A, HSPB2, ANTXR2, ATP5PD, SLC25A4, TPI1, H1-2, COX7C, LRRTM3, SH3GLB1, TNFAIP8, SOBP, NDUFB3, RASL11B, BASP1, PDLIM5, SYNPO2, PIP4K2A, TMEM87A, MACF1, TRH, NTM, BTG1, B3GALNT1, VSNL1, KLHL41, DST, CHCHD10, UQCRB, TMEM167A, ANKRD26, DMD, POPDC2, MYBPHL, PLCL1, CIRBP, ABTB2, KANK1, ZDHHC2, CXCL12, FRMD4B, SRGAP2B, ATP8A2, PFKP, FNIP2, ZNF385B, BMP4, PRDM6, PLPP3, TP53INP2, RNF207, TRIB1, TCEA3, PDK1, PMP22, HRC, COX8A, JAG1, MICU2, DLG3, CDH2, SNTA1, REEP1, COX7B, CLGN, LMTK2, STK39, MYL9, NRTN, COX5A, HAND2, MXI1, LGI2, TOM1L2, FAT1, LDHB, HDAC9, NDUFB5, FITM1, TAFA4, GRIK1, GTF2F2, CCDC88A, GATA6, PHKB, RAB12, MDH1, CPEB4, CYCS, RASL10B, SREBF2, ARL5A, LACC1, KIAA1191, COL4A6, CMYA5, TTN, C1orf105, NNT, UBR3, TMEM14B, PAM, NES, PRKAR2B, PITPNB, FRMPD4, MLLT3, JMJD1C, BZW1, CD47, RGS4, VPS8, EEF1A2, GPR37, PTK2B, SH3RF2, SHD, MGST3, LHFPL2, DCAF11, PDK2, HNRNPDL, CFL2, CORO6, ATP2B1, POU4F1, NBEA, HMGB1, RNF8, ITGA7, ZC2HC1A, KIF13A, CDK8, MAP3K20, AFF3, NUDT4, PPP1R1A

Column: elife-76781-supp5.xlsx-cluster2-Unnamed_0
Genes (312): CORO6, TLCD4, COX7B, MSRB3, ADGRL3, COL18A1, PGM1, CSRP3, PKIG, RCAN2, DMD, WNK1, DLD, MLIP, TRIM63, ALPK3, CLIC5, MT-CYB, CYFIP2, ADPRHL1, TCAP, AFG3L2, LGR4, CREM, ALPK2, HSPB8, XIRP1, MT-ND4, GOLIM4, ATP13A3, TSC22D1, LAMA4, MYL3, CTNNA3, MYH7B, SYNPO2L, LEFTY2, PTPRD, RNF207, XPO4, DHRS9, MYLK3, STK39, ID2, TFPI2, HIPK3, SAMD4A, JMJD1C, MYBPC3, POPDC2, PPP2R3A, POPDC1, PDLIM5, WEE1, OXCT1, HSPB1, AKAP6, MYL4, ANKRD1, PKIA, RSPO3, PGM5, SNTA1, ISOC1, IRX4, MT-ATP6, ADM, AP1S2, S1PR1, EEF1A2, MT-CO3, RAPGEF2, MYH6, KDR, CAP2, CRIP2, EMILIN2, FXYD6, GPI, IDH3A, TNNT2, ACTA1, USP28, MT-ATP8, TTN, SORBS2, MT-CO1, SLC25A4, NEBL, NEXN, MEF2A, A2M, BMP2, CMYA5, HAND2, ABLIM1, MT-ND4L, ENTREP1, NREP, MRAS, SMYD1, GOLGA8A, REEP1, UNC45B, VEGFA, ACTC1, DUSP5, MASP1, MT-ND5, RTN4, ITGB1BP2, STARD4, PRKAG2, TRIM54, SOD2, RRAD, PFKP, MAN1C1, CKM, SPHKAP, CADPS, NGFR, LDHA, ATP5F1A, COX6A2, RBM38, TAB2, PRSS35, TCEA3, MB, MYOM1, TRDN, CITED4, MTUS1, PALM2AKAP2, ENO3, SPON1, ICA1, LRRC10, LAPTM4B, TNNC1, PYROXD2, COX6C, MYOCD, SMAD6, FAM162A, C12orf75, AKR1B1, PLCXD3, CKB, KDM6A, LPCAT4, UGP2, SMPX, PPP1R12B, PARM1, MPC1, RBPMS2, NES, SATB1, SLC1A3, CASZ1, ANKH, USP2, ATF3, CPEB4, MDH1, SLC25A12, JPH2, PTPN21, TXLNB, SLC8A1, DKK3, NPPB, TNNI3, HOPX, BZW2, LRRC49, FBN2, DPYSL3, SRL, FILIP1, PPM1K, AHNAK2, PALLD, PDE4DIP, QKI, RBM20, COL2A1, PDK1, TNK2, COX5A, NDUFS6, VCAN, GOT1, MAP3K20, CACNB2, CYCS, FHL2, NAV1, PRICKLE1, HSPB2, PKP2, TACC2, MYOZ2, RBM24, LDB3, RNF115, FAM78A, SVIL, FLNC, DOK4, TSPAN9, A4GALT, GYG1, TIMP3, SYTL5, DPF3, DLC1, RAB9B, EIF1B, CHCHD10, MYL7, ERBB4, MDH2, KLHL24, POPDC3, ABRA, MYL2, CDH2, CRIP1, ACTN2, RETREG1, FABP3, CACNA1C, LMO7, BEX1, MYO18B, FIGN, CNN1, PRKAA2, HACD1, SEMA6D, ATP5MC3, MT-CO2, HECA, GPC1, KCNMB4, TRIM55, NKX2-5, BNIP3, TMOD1, ASB2, SLC20A2, TNNI1, LMOD2, PPP1R14C, SLC30A3, EDNRA, SLC15A2, HSPB3, VCAM1, CITED2, FHOD3, MACF1, APOBEC2, DCBLD2, CORIN, NPPA, MITF, NAMPT, AGL, SIPA1L2, LAMA2, MTUS2, GPRIN3, PLN, TNFRSF12A, TMEM71, CRYAB, SORD, MT-ND6, HSPB7, AFF1, KIF26B, LRRFIP1, SIPA1L1, CPNE5, XPR1, MT-ND2, CNOT11, EHD3, GAB1, ZFP36L1, PPP1R3C, RHOQ, PPP1R1A, AFAP1L1, TBX2, OBSCN, CCDC34, SELENOW, KLHL41, CFL2, MYH7, TNFRSF19, CAV1, IRX3, RYR2, FITM1, ANXA6, CCDC69

Column: elife-76781-supp5.xlsx-cluster3-Unnamed_0
Genes (277): LGALS3BP, CKB, DCP1A, ALDOA, CTSV, SH3GLB1, ENO1, MMP15, SEMA6D, MAB21L2, CLIP3, APCDD1L, RGS4, COX6B1, BTG2, THBS4, ADCY1, DACT3, HIGD1A, JADE1, HRC, CGNL1, NDUFA1, PSD3, SERPINF1, TMX4, ARL4D, SIPA1L2, MGARP, SPOCK1, FABP5, HTRA1, CPNE3, ACTA2, C1orf122, NETO1, RNF150, NICOL1, TSPAN18, SPON1, PDE3A, SCP2, GLI3, TUBA1A, FBXO32, ATP2B4, DNAJC15, SORBS1, LHFPL6, COL6A1, PEG10, XPO4, TMEM167A, CCDC3, ZNF385A, SLC38A2, CBX6, PAG1, MOXD1, VCAN, FILIP1, CYCS, COBL, TSPAN5, GUCY1A1, COX6A1, CAP2, NPTN, ENAH, GRIN2A, NFIA, ETV1, KCNK3, PFKFB3, TPI1, CDKN1A, MAP1B, SERPINB6, NUDT4, ARG2, NDRG4, SGK1, HK1, CADM1, DES, PCDH10, A2M, PHLDA1, NID2, CCL21, ACTC1, FLNA, PPP1R12B, LMO2, DHRS9, ZNF385B, ATP5F1D, MITF, ECE1, PPARGC1A, TLN2, ATP5MC1, TPM2, SRPX, GSN, PITX2, PPP1R14A, MIMS2, VAMP2, CDH11, FYN, NCAM1, PRR16, APP, RNPC3, SCD, MFAP4, FOXP4, FLRT2, VEGFA, CXCL14, MGST3, COXFA4, BMERB1, LIMCH1, HS2ST1, ITPKB, PRKAR2B, TNS1, LGI2, GATA6, COX7B, NFE2L1, FOXP2, SLC7A2, CXCL12, AKAP12, CCT2, SSPN, TGFB2, LRRTM1, FHL1, DKK1, ZNF761, RGS5, ATP5MC3, PRDX6, PDLIM3, LBH, LRRN3, VASH1, SOX4, SNAP25, COL4A6, VEGFC, TBC1D4, SHOX2, COL14A1, COL27A1, ATXN1, PMP22, RCAN1, MATN2, NR2F1, CYB5A, PRAF2, PLBD1, CDC42EP3, RGS2, ITGA1, RNF19A, PPFIA2, NDUFV2, MYOF, NFKBIZ, PCDH7, TXNIP, RFTN1, ZCCHC24, C7, BEX1, GALNT10, LMOD1, OAZ2, LGALSL, GATM, TP53INP2, KCNJ3, JAG1, NRP2, SEMA3A, GALC, AKR1A1, GADD45A, TCF21, PRDX4, ADCY5, PTCHD1, ZFPM2, KCNA5, ZNF83, SLC22A17, KCTD12, CADPS2, ZNF704, COL4A5, GOLIM4, PLXND1, ACOT13, FZD1, COL6A2, GPM6B, ATP5PO, SFRP5, FOXC1, RBFOX2, ACTA1, PDLIM7, ZNF611, LTBP1, CHPF, RABL6, BST2, KLHDC8B, EFS, FMOD, WSB1, STC2, MAP2, GATA4, FAM20A, SLC31A1, PRDX2, PTPA, LDHB, NEURL1B, NDUFB4, TDP2, ATP5F1B, LDHA, PKM, ROGDI, NDUFC1, C1orf21, ALDH1A1, COX5B, SEMA6A, TAGLN, CALD1, ZNF503, FIBIN, SCRG1, ATP5F1A, TNNI3, EPS8, DGKI, PPM1K, CNN1, PPP1R3C, LSAMP, SERPINI1, PKDCC, CLIC4, AQP1, THSD7A, ATP2B1, VTN, PELO, TMEM185A, CRHBP, GABARAPL1, DPP7, F2R, SLC47A1, MYLK, ECI1, PRDX1
